Gene lists read by software from the paper's tables and supplementary files (Rummagene). Names were converted to human gene symbols, whatever the organism studied; row order is not kept.

Genes (5): DIO3 SLC16A10 YWHAZ STX5 DIO2
Column: ioad024.nxml--Unnamed_0
Caption: to reverse transcribe 2 μg of DNase-treated RNA per sample. Current RefSeq mRNA sequences (**Table 1**)  Gene-specific primer sequences, including housekeeping genes, used for qPCRDeiodinationDIO2DIO3TransportationSLC16A10HousekeepingSTX5YWHAZ

Paper: PMC10183360
